Paper: PMC3916252
Gene lists read by software from the paper's tables and supplementary files (Rummagene). Names were converted to human gene symbols, whatever the organism studied; row order is not kept.

Column: pgen.1004111.s009.xlsx-Sheet1-Table_S4_Downregulated_RP_CoRD_LCA_disease_genes_in_P10_homozygous_Crx_E168d2neo_and_R90Wneo_mice
Caption: Furthermore, many downregulated genes were associated with the human diseases RP, LCA and CoRD (**Table S4**)  Downregulated RP, CoRD, LCA disease genes in P10 homozygous Crx E168d2neo and R90Wneo mice. List of human genes associated with RP, CoRD or LCA whose mouse homologs were identified as being significantly downregulated in P10 microarray of P10 E168d2neo/neo or R90Wneo/Wneo mice.(XLSX)  Click here for additional data file
Genes (22): BEST1, CA4, CRX, FSCN2, GUCA1B, IMPDH1, KLHL7, NR2E3, NRL, PRPF3, PRPF31, PRPF6, PRPF8, PRPH2, RDH12, RHO, ROM1, RP1, RPE65, SEMA4A, SNRNP200, TOPORS

Column: pgen.1004111.s009.xlsx-Sheet1-Unnamed_1
Genes (35): ABCA4, BEST1, CERKL, CLCC1, CLRN1, CNGA1, CNGB1, CRB1, DHDDS, EYS, FAM161A, IDH3B, IMPG2, LRAT, MAK, MERTK, NR2E3, NRL, PDE6A, PDE6B, PDE6G, PRCD, PROM1, RBP3, RGR, RHO, RLBP1, RP1, RPE65, SAG, SPATA7, TTC8, TULP1, USH2A, ZNF513

Column: pgen.1004111.s009.xlsx-Sheet1-Unnamed_3
Genes (11): AIPL1, CNOT9, CRX, GUCA1A, GUCY2D, PITPNM3, PROM1, PRPH2, RIMS1, SEMA4A, UNC119

Column: pgen.1004111.s009.xlsx-Sheet1-Unnamed_4
Genes (14): ABCA4, ADAM9, CACNA2D4, CDHR1, CERKL, CNGB3, CNNM4, KCNV2, PDE6C, PDE6H, RAX2, RDH5, RLBP1, RPGRIP1

Column: pgen.1004111.s009.xlsx-Sheet1-Unnamed_7
Genes (18): AIPL1, CABP4, CEP290, CRB1, CRX, GUCY2D, IQCB1, KCNJ13, LCA5, LRAT, MERTK, NMNAT1, RD3, RDH12, RPE65, RPGRIP1, SPATA7, TULP1
